Gene lists read by software from the paper's tables and supplementary files (Rummagene). Names were converted to human gene symbols, whatever the organism studied; row order is not kept.

Genes (10): ACACA APOB CPT1A DGAT2 FABP1 GAPDH PNPLA2 PPARA PPARD PPARG
Column: 41598_2023_44198_MOESM1_ESM.docx-0-Gene_symbol
Caption: Supplementary Information

Paper: PMC10562420
